Paper: PMC3425721
Source: Rummagene, which extracts columns of genes from supplementary tables. Genes are given as human symbols even where the study used another organism, and not in the table's order.

Column: v1.xml-Table_1-Gene_s
Genes (10): BACH2 CD40 CTLA4 IL27 IL2RA JAK2 NKX2-3 OCA2 PTPN22 RASGRP1
